Gene lists read by software from the paper's tables and supplementary files (Rummagene). Names were converted to human gene symbols, whatever the organism studied; row order is not kept.

Genes (884): ABCA13, ABCC2, ABCC3, ABHD11, ACOT7, ACTN1, ADAMTS1, ADAMTS15, ADCY3, ADGRF4, ADGRF5, ADGRG6, ADK, AGAP3, AGR2, AGR3, AJUBA, AK7, AKR1B10, ALDH1A1, ALDH3A1, ALDH3B1, ALDH4A1, ALOX15B, AMIGO2, AMOTL1, ANK1, ANKH, ANKRD36C, ANKRD66, ANXA10, ANXA8L1, APOL6, APP, ARFGEF3, ARHGAP11A, ARHGAP18, ARHGAP22, ARHGAP25, ARHGEF38, ARMC3, ARSI, ARSJ, ASAH2, ATP12A, ATP1B3, ATP2A3, ATP5MC3, ATP7B, AURKB, AVPI1, AXL, B3GNT7, B4GALT5, BBC3, BBLN, BBOF1, BCAM, BCAS1, BCL11B, BCL6, BICD2, BICDL2, BIRC3, BIRC5, BLCAP, BLMH, BMF, BMP1, BMPR1B, BNC1, BOLA2B, BPIFA1, BPIFB1, BPIFB2, BSPRY, BTBD3, BUB1B, C22orf15, C6orf118, C7orf57, CA2, CA9, CABCOCO1, CAD, CADPS2, CALD1, CAPN13, CAPN5, CAPS, CAPSL, CARD10, CAV1, CAV2, CAVIN1, CAVIN3, CCDC17, CCDC170, CCDC3, CCDC39, CCDC40, CCDC69, CCDC78, CCDC88A, CCL20, CCNA2, CCND2, CCNO, CCPG1, CD109, CD4, CD44, CD55, CDC20B, CDC25B, CDC42EP2, CDCA4, CDCA5, CDCA7, CDH13, CDH26, CDH3, CDH6, CDHR1, CDHR3, CDHR4, CDK4, CDK6, CDS1, CELSR2, CEMIP, CFAP126, CFAP144, CFAP157, CFAP184, CFAP206, CFAP221, CFAP263, CFAP276, CFAP43, CFAP45, CFAP47, CFAP52, CFAP53, CFAP54, CFAP57, CFAP61, CFAP65, CFAP73, CFAP74, CFAP77, CFAP90, CFAP91, CFAP95, CFAP99, CGN, CHD9NB, CHEK1, CHL1, CHRNA5, CHST3, CHST6, CHST9, CIBAR2, CIMAP3, CIMIP1, CIMIP2B, CIP2A, CKAP2L, CKAP5, CKS1B, CLASP1, CLDN10, CLDN3, CLDN7, CLIP2, CLMN, CLXN, CMTM3, CMTM4, CNN3, COL12A1, COL16A1, COL17A1, COL27A1, COL4A6, COL5A3, COL7A1, COL9A2, COLGALT1, CORO1C, COTL1, CP, CPA4, CPD, CPNE2, CPPED1, CRABP2, CREB3L1, CREB3L2, CRIM1, CRIP1, CRKL, CRYBG1, CSPG4, CSRP1, CTSC, CTXN1, CXCL14, CXCL17, CXCL2, CXCL6, CXCL8, CXXC5, CYB5B, CYP26A1, CYP26B1, CYP2F1, CYP2J2, CYP4B1, DAB2IP, DCBLD2, DEK, DKK3, DLEC1, DLK2, DLL1, DMRT2, DNAAF1, DNAAF11, DNAAF8, DNAH10, DNAH6, DNAH7, DNAI1, DNAI2, DNAI7, DNAJB14, DNALI1, DPYSL3, DRC1, DRC10, DRC2, DRC3, DRC5, DRC7, DRC9, DSE, DST, DTHD1, DTX4, DUSP10, DUSP4, DUSP7, DUT, DYNLT1, DZIP1L, ECE1, ECI2, ECT2L, EFCAB10, EFCAB12, EFCAB6, EFEMP1, EFNA1, EFNB1, EHD2, ELAPOR1, ELF3, ELFN2, ENKUR, ENO4, ENPP3, EPB41L2, EPB41L4B, EPCAM, ERF, ERICH3, ERICH5, ERN2, ESPL1, ESYT1, ETNK2, EXOSC2, EXPH5, F2RL1, FABP5, FAM107B, FAM171B, FAM174B, FAM216B, FAM221A, FAM227A, FAM3D, FAM47E, FAM81B, FANCE, FANK1, FAT1, FBLN1, FBLN5, FCGBP, FEN1, FER1L6, FERMT1, FEZ1, FGFBP1, FHAD1, FHL2, FHL3, FIBCD1, FKBP5, FKBP9, FLNA, FLT1, FMN1, FMO5, FOXJ1, FREM2, FRMD6, FRMPD2, FSCN1, FST, FUT2, FUT3, FXYD5, FYB1, GABRP, GALNT10, GALNT18, GAS7, GFPT1, GJA1, GJA3, GJB2, GLIPR2, GM2A, GNE, GOLGA7B, GOLM1, GOLM2, GPC1, GPSM2, GSDME, GSN, GSTA1, GSTA2, GULP1, H1-5, H2AC12, H2BC10, H2BC13, H2BC17, H3C11, H3C15, H3C2, H3C8, H4C1, H4C12, H4C13, H4C15, H4C3, H4C4, H4C8, HACD1, HAS3, HEG1, HID1, HIPK1, HMCES, HNMT, HOATZ, HOMER3, HR, HSPG2, HTR7, HTRA1, HYDIN, ICA1, ID3, ID4, IGFBP6, IL13RA1, IL18, IL20RB, IL33, IL5RA, IL6R, IMPDH1, INHBA, INKA2, INPP4B, INSR, IQUB, IRF3, ITGA3, ITGA6, ITGAV, ITGB1, ITGB4, ITM2C, ITPKC, JAG2, KCNC3, KCNC4, KCNE3, KCNMA1, KCTD12, KDR, KIAA2012, KIF11, KIF13B, KIF18B, KIF19, KIF20A, KIF4A, KIF6, KIRREL1, KLF2, KLF7, KLHL13, KLHL21, KLHL29, KLHL6, KNDC1, KRI1, KRT14, KRT17, KRT5, KRT6A, LAD1, LAMA3, LAMB1, LAMB3, LAMC2, LARGE2, LDHA, LDHB, LDLRAD1, LGALS1, LGALS3, LGALS9, LHFPL6, LIPA, LIPH, LMNA, LMNB2, LOC102723475, LONRF2, LOXL2, LOXL4, LPCAT2, LRG1, LRGUK, LRIG1, LRP5, LRP8, LRRC10B, LRRC23, LRRC26, LRRC4, LRRC43, LRRC46, LRRC8C, LRRC8D, LRRIQ1, LTB4R, LTB4R2, LTBP4, LZTS1, LZTS3, MACC1, MAFF, MAFK, MAGED1, MAK, MAOB, MAP1A, MAP4, MAP6, MAPK15, MAPKBP1, MAPRE2, MARCHF10, MARCKSL1, MARK1, MARVELD1, MATN2, MBOAT1, MCAM, MCM2, MCM4, MCM5, MCM6, MCM7, MDH1B, MDK, MEAK7, MECOM, MEGF6, MFGE8, MGAT4A, MICALL1, MLPH, MMP1, MMP10, MMP2, MMP28, MMP9, MMRN2, MRC2, MS4A8, MSN, MST1R, MT2A, MUC1, MUC16, MUC20, MUC5B, MVP, MYCL, MYH14, MYL9, MYO5C, NANS, NATD1, NBEA, NCAPH2, NCMAP, NCOA1, NCS1, NDRG2, NEBL, NEK10, NFKBIZ, NGFR, NIPAL4, NLRP1, NLRP10, NOTCH2, NOTCH2NLA, NR3C1, NRG1, NSG1, NUCB2, NUDT11, OAS1, ODAD1, ODAD2, ODAD3, ODAD4, ODC1, OLFML2A, OLR1, ORC5, P3H2, PAICS, PAQR7, PARD6G, PARM1, PBK, PC, PCDH1, PCDH20, PCSK9, PDGFA, PDK1, PDPN, PEAK1, PER1, PFKM, PFN1, PGCKA1, PGM2L1, PHB1, PHLDA1, PHLDB1, PHYHIP, PIERCE1, PIEZO1, PIF1, PIGR, PIK3R3, PIMREG, PKN1, PKP3, PLAC8, PLCD3, PLCD4, PLEC, PLEKHB1, PLEKHS1, PLK1, PLOD1, PLP2, PLXNA2, PNPLA2, POLD1, POLE, POU3F1, PPARGC1B, PPFIBP1, PPM1H, PPP1R14C, PPP1R16B, PPP1R18, PPP2R2B, PRKAA2, PRKAR2B, PRNP, PROSER2, PRR11, PRR15, PRR29, PRR36, PRSS22, PRSS23, PSAPL1, PTGFR, PTK7, PTMS, PTPN14, PTPRS, PUS7, PXDN, RAB11FIP1, RAB36, RAB37, RAB38, RAB7B, RACGAP1, RALGAPA2, RAMP1, RAN, RAPGEF1, RASSF4, RBBP8, RBL1, RBP1, RCC1L, RDH10, RFLNB, RFX3, RGS22, RGS7BP, RHOB, RHOBTB2, RHOD, RIMS1, RIN1, RMI2, ROPN1L, RP1, RPAP1, RRAD, RRAGD, RRM2, RSPH1, RSPH4A, RSPH9, S100A10, S100A14, S100A2, S100A4, S100A9, S100P, S1PR3, SACK1F, SAMD15, SAMD9L, SAMHD1, SARM1, SAT1, SAXO2, SCD, SCGB1A1, SCGB3A1, SCNN1A, SDK2, SEC24D, SECISBP2L, SEL1L3, SELENBP1, SELPLG, SEMA5A, SEMA6D, SEPTIN10, SERF1A, SERPINA3, SERPINE1, SFN, SH3BGRL2, SH3BGRL3, SH3PXD2B, SH3TC1, SHC1, SHCBP1, SHMT2, SKP2, SLC12A2, SLC12A7, SLC16A1, SLC1A3, SLC2A3, SLC2A9, SLC34A2, SLC35B3, SLC35C1, SLC35F2, SLC35G2, SLC38A2, SLC3A2, SLC41A1, SLC41A2, SLC43A2, SLC43A3, SLC44A4, SLC46A3, SLC4A4, SLC51A, SLC60A1, SLC7A1, SLC7A5, SLC7A8, SLC9A8, SLCO2A1, SLIT3, SLITRK6, SLPI, SMTN, SNCA, SNTB1, SNTN, SOWAHB, SOWAHC, SOX4, SOX7, SPAG17, SPAG6, SPAG8, SPARC, SPATA18, SPC25, SPDEF, SPEF1, SPMIP6, SRP14, SSH1, SSX2IP, ST3GAL5, ST6GAL1, ST6GALNAC1, ST6GALNAC2, STARD10, STARD4, STK17A, STK17B, STK33, STMN1, STMN3, STOX1, STRBP, STX18, STXBP1, SUB1, SYNE1, SYNE4, SYNPO, SYT12, SYT5, SYTL2, SYTL5, TAX1BP1, TBC1D16, TC2N, TCN1, TEKT2, TENM2, TENT5C, TFAP4, TFF3, TGFB1, TGFB1I1, TGFBI, TGM1, THBD, THBS1, THBS2, THOC3, THSD1, TICRR, TIMP1, TIMP3, TINAGL1, TJP2, TKT, TLL1, TMC5, TMCC1, TMEM178B, TMEM200A, TMEM231, TMEM45B, TMEM52B, TMF1, TMPRSS2, TMPRSS3, TMSB4X, TMTC3, TNFRSF19, TNFRSF6B, TNFSF9, TNS1, TNS3, TNS4, TOGARAM2, TOX3, TP53INP2, TP63, TP73, TPCN1, TPM2, TPRG1, TPX2, TRAM2, TREM2, TRIM47, TSPAN1, TSPAN6, TSPAN8, TTLL10, TTLL9, TUBA1A, TUBA1B, TUBA4B, TUBB, TUBB6, TUBGCP3, TUSC1, TYMS, UBE2I, UBE2S, UBN2, UBXN10, UCN2, UCP2, USP31, USP54, UTP4, VAV2, VGLL3, VIM, VMO1, VNN2, VPS13C, VSNL1, VSTM2L, VWA3A, VWA3B, VWA5A, WDHD1, WDR12, WDR38, WDR43, WFDC2, WIPI1, WNK2, WNT10A, WNT4, XBP1, YIPF2, YPEL2, ZBED2, ZFHX3, ZKSCAN1, ZMYND10, ZMYND8, ZNF219, ZNF467, ZNF474, ZNF488, ZNF503, ZNF699, ZNF704
Column: mmc1.xlsx-NGFR_Differential_Expression-ENSEMBL; mmc1.xlsx-NGFR_Differential_Expression-SYMBOL

Genes (993): A2ML1, AASS, ABCA12, ABCG1, ABHD4, ABLIM3, ABTB1, ACACB, ACD, ACKR3, ADAMTS7, ADAP1, ADAT2, ADGRF4, ADIRF, ADISSP, ADM, ADM2, ADSS1, AFG2A, AGPAT5, AHCYL2, AK1, AKR1B1, AKR1C1, AKR1C2, AKR1C3, ALDH1L2, ALMS1, ALOX15, ALYREF, AMER1, ANAPC1, ANKRD18B, ANKRD26, ANKRD65, ANLN, ANO10, ANP32E, ANXA1, ANXA6, ARHGAP11A, ARHGAP19, ARHGEF39, ARPC4-TTLL3, ASF1B, ASNS, ASS1, ATAD2, ATAD3B, ATAD5, ATF3, ATOSB, ATP23, ATP6V0A1, ATP6V1D, ATRIP, AUNIP, AURKA, AVPI1, AXIN2, AZIN2, B3GALNT1, B3GNT6, B3GNT8, B4GALNT3, BAG2, BARD1, BBC3, BCL11A, BCL2L1, BCL2L12, BHLHE40, BIRC5, BLM, BLMH, BLNK, BLVRB, BMP2, BORA, BRCA1, BRCA2, BRD8, BRI3BP, BRIP1, BRIX1, BSPRY, BUB1B, C11orf68, C18orf54, C19orf33, C1orf116, C21orf58, C22orf23, C4orf46, CABLES2, CABYR, CACYBP, CAD, CALCOCO1, CALCRL, CALR, CAMK1, CAMKK1, CAPN14, CAPN5, CASP8AP2, CBS, CBX5, CCDC138, CCDC14, CCDC34, CCDC68, CCDC71L, CCDC8, CCDC88B, CCHCR1, CCL22, CCNB1, CCNB2, CCNDBP1, CCNE1, CCNE2, CCNF, CCNG2, CCSAP, CD24, CD274, CD320, CD36, CD55, CD63, CD83, CDC20, CDC25A, CDC45, CDC6, CDC7, CDCA2, CDCA3, CDCA4, CDCA5, CDCA7L, CDCA8, CDH6, CDK2, CDK4, CDKN1A, CDKN2B, CDKN2C, CDKN3, CDR2L, CEACAM1, CEACAM5, CEACAM6, CEACAM7, CENPA, CENPE, CENPH, CENPI, CENPK, CENPL, CENPM, CENPN, CENPO, CENPU, CENPV, CENPW, CENPX, CEP131, CEP135, CEP152, CEP162, CEP295, CEP55, CEP57L1, CEP70, CEP72, CEP78, CEP83, CEP95, CFAP69, CHAC1, CHAF1A, CHAF1B, CHEK1, CHEK2, CHMP5, CHRAC1, CHRNA5, CHST2, CHTF18, CIB1, CIP2A, CIT, CITED2, CKAP2, CKS1B, CKS2, CLASRP, CLDN4, CLIC3, CLN6, CLSPN, CMSS1, CNGA1, CNOT9, CNTLN, COL21A1, COL4A1, COQ2, COX6B2, CPAP, CPE, CRAT, CREB5, CREBRF, CRYBG2, CSE1L, CSRP2, CTNNAL1, CWH43, CX3CL1, CXCL17, CYB5D1, CYB5R1, CYP4B1, CYP4F3, CYSRT1, DARS2, DBF4, DCK, DCLRE1B, DDIT3, DDX11, DDX39A, DDX39B, DDX51, DDX54, DEK, DENND1C, DEPDC1B, DGKD, DHFR, DHRS13, DHRS7, DHRS9, DIAPH3, DIS3L, DLGAP5, DMRT3, DNA2, DNAI3, DNAJC9, DNMT1, DNMT3B, DOCK8, DOK3, DONSON, DPY19L1, DPYSL2, DPYSL3, DSC2, DSCC1, DSG3, DSN1, DTYMK, DUSP1, DUSP14, DUSP9, DUT, DYNC2I2, DYNLT3, E2F1, E2F2, E2F7, E2F8, ECM1, ECT2, EDARADD, EEF1A2, EEIG2, ELFN2, EME1, EML4, EML6, EPHA2, EPHX1, EPS8L1, ERCC6L, ESCO2, EXO1, EXOG, EXOSC2, EXOSC8, EXOSC9, EZH2, FAAP24, FADS3, FAM111A, FAM111B, FAM131C, FAM161A, FAM220A, FAM3D, FAM43A, FANCA, FANCB, FANCC, FANCD2, FANCE, FANCG, FANCI, FANCM, FBF1, FBL, FBXO2, FBXO5, FBXO9, FEN1, FER1L6, FGF11, FHOD1, FIGNL1, FIRRM, FKBP11, FKBP5, FKTN, FSAF1, FST, FSTL3, FTH1, FTL, FUCA1, FUS, FUT3, FUT6, G0S2, G6PD, GABARAPL1, GADD45A, GAS2L3, GCHFR, GCLM, GCNT1, GCNT3, GDPD1, GDPD3, GEMIN4, GEMIN5, GEN1, GINS1, GINS2, GINS3, GINS4, GIPC1, GJC1, GLB1L2, GMNN, GNPTG, GPR63, GPR78, GPSM1, GPSM2, GPX2, GPX3, GRIN3B, GRN, GSN, GTSE1, GULP1, H1-2, H2AC6, H2AX, H2AZ1, H2AZ2, H2BC21, H2BC5, HASPIN, HAT1, HAUS1, HAUS3, HAUS5, HAUS7, HAUS8, HBP1, HCAR2, HECTD2, HELLS, HEPHL1, HES2, HEY1, HEY2, HIP1, HMGB1, HMGB3, HMGN2, HMOX1, HNRNPA1, HNRNPA1L3, HNRNPA2B1, HNRNPA3, HNRNPD, HNRNPDL, HNRNPH1, HNRNPM, HNRNPR, HNRNPU, HPGD, HR, HSP90B1, HSPB8, HSPD1, HSPE1, HYLS1, IDH1, IFRD1, IFT122, IGFBP5, IGFBP6, IL11, IL1RN, ILF3, INCENP, INPP5D, IPO4, IPO5, IQCC, IQGAP3, ISG15, ISG20, ITGB3BP, ITPKC, JADE1, JUND, KANK3, KCP, KCTD11, KHK, KHSRP, KIF11, KIF14, KIF15, KIF18A, KIF20B, KIF22, KIF23, KIF24, KIF26B, KIF4A, KIFAP3, KIFC1, KLC3, KLF6, KLF9, KLHDC4, KLHL13, KLK10, KLK11, KLK6, KNL1, KNSTRN, KNTC1, KPNA2, KREMEN1, KREMEN2, KRT6B, KYNU, LACC1, LAMB3, LBR, LEMD1, LGALS3, LGMN, LIG1, LIG3, LMNB1, LMNB2, LOX, LOXL2, LRP10, LRP4, LRP8, LRR1, LRRC45, LRRC58, LRRCC1, LURAP1L, LYAR, MAD2L1, MAF, MAGOHB, MAK16, MAOA, MAP1LC3B, MAP3K14, MASTL, MBOAT2, MCM10, MCM2, MCM3, MCM4, MCM5, MCM6, MCM7, MCM8, MCMBP, MDC1, MDM2, ME1, MELK, MEST, METRNL, METTL1, MEX3B, MFGE8, MIA2, MINDY1, MIS18A, MIS18BP1, MLH1, MLKL, MLLT10, MMP1, MMS22L, MOSPD3, MPHOSPH9, MR1, MRM1, MRNIP, MRPL11, MRTO4, MSH2, MSH6, MST1R, MSTO1, MTARC1, MTBP, MTFP1, MTFR2, MTHFD1, MXD1, MXD3, MYB, MYBL1, MYD88, MYH10, MYH14, MYO19, MYO5B, MYRF, MZT1, NAA40, NAMPT, NASP, NAT10, NATD1, NCAPD2, NCAPD3, NCAPG, NCAPG2, NCAPH, NCAPH2, NCCRP1, NDC1, NEFL, NEK2, NEK8, NEMP1, NFIL3, NHS, NLE1, NMU, NOL6, NOP56, NOTCH2NLA, NOXO1, NPAS1, NPIPB5, NPL, NPNT, NQO1, NR2C2AP, NRM, NSD2, NSMCE4A, NT5E, NTRK2, NUCKS1, NUCLEOLIN, NUDT1, NUDT15, NUF2, NUP107, NUP160, NUP210, NUP93, NUPR1, ODF2, OIP5, OPTN, ORC1, ORC6, OSGIN1, OTUD6B, PABIR2, PADI1, PADI3, PAGR1, PAICS, PANX2, PAQR4, PARP1, PARPBP, PASK, PATJ, PAXIP1, PCDH1, PCDH18, PCED1B, PCLAF, PCNA, PCNT, PDIA4, PDPN, PDPR, PEG10, PELP1, PERP, PFAS, PGD, PGF, PGPEP1, PHF19, PI4K2A, PIF1, PIGW, PIK3IP1, PIM1, PIMREG, PINK1, PIP5K1B, PKMYT1, PLAT, PLD4, PLEKHG1, PLEKHH1, PLEKHM1, PLEKHM3, PLEKHO1, PLK1, PLK4, PLPPR2, PM20D2, PMS1, PNMA1, POC1A, POLA1, POLA2, POLD1, POLD3, POLE, POLE2, POLE3, POLQ, POLR1E, POLR3G, PORCN, PPAT, PPIH, PPP1R15A, PPP2R5B, PRC1, PRDM1, PRDX5, PRIM1, PRIM2, PRKDC, PRMT7, PRR11, PRSS3, PSAP, PSIP1, PSMC3IP, PSRC1, PTGR1, PTHLH, PTMA, PTMS, PTTG1, PUS1, PUS7, PXDC1, PXMP2, RAB10, RAB11A, RABAC1, RACGAP1, RAD18, RAD51, RAD51D, RAD54B, RAET1G, RANBP1, RAP2B, RAPGEF3, RBBP7, RBL1, RBM12, RBMX, RECQL4, RETSAT, RFC2, RFC3, RFC4, RFC5, RFWD3, RHBDL1, RHOD, RIF1, RIOK3, RIT1, RMI1, RMI2, RNASEH2A, RNF11, RNF146, RNF223, RNF26, RNF39, RNLS, RPA1, RPA2, RPA3, RPAP1, RPL22L1, RPS27L, RPTN, RPUSD4, RRAD, RRAGB, RRAS, RRAS2, RRM1, RRM2, RRM2B, RSKR, RUMY1, RUMY2, RUMY4, S100A11, S100A16, S100A4, S100A6, S100A9, S100P, SAAL1, SACK1A, SACK1D, SAP30, SAPCD2, SARM1, SASS6, SAT1, SBK1, SCARA3, SCEL, SDCBP2, SEPHS1, SERINC1, SERINC3, SERPINB7, SERPINE1, SERTAD1, SERTAD4, SESN2, SETMAR, SF3A3, SFN, SFPQ, SFR1, SGCE, SGK3, SGO1, SGO2, SH2B2, SH3BGRL3, SHF, SHISA4, SHMT1, SIMC1, SIPA1, SIRT2, SIVA1, SKA1, SKA3, SKP2, SLBP, SLC12A6, SLC13A3, SLC16A4, SLC19A1, SLC25A40, SLC26A11, SLC29A1, SLC31A2, SLC43A3, SLC5A6, SLC67A1, SLC68A1, SLC6A9, SLC7A11, SLC7A2, SLFN11, SLFN13, SLPI, SLURP2, SMARCC1, SMC1A, SMC2, SMC3, SMC4, SMC6, SMIM10L2A, SMIM14, SMYD5, SNCG, SNRNP25, SNRPA, SNRPN, SNX10, SNX33, SOBP, SOCS2, SORBS1, SOWAHB, SP4, SPAG5, SPARC, SPATA33, SPC24, SPC25, SPDL1, SPRR1B, SPRR2D, SPTBN5, SQSTM1, SRRT, SRSF1, SRSF2, SRSF3, SRSF6, SRSF7, SRXN1, SSH2, SSRP1, SSX2IP, STC2, STIL, STMN1, STMN3, SUGCT, SULT1B1, SULT2B1, SUPT16H, SUV39H1, SUV39H2, SYTL5, TACC3, TALDO1, TBXAS1, TCF19, TCOF1, TCP11L2, TEAD4, TEDC1, TEDC2, TELO2, TFAM, TFAP4, TFDP1, TGFA, THSD1, TIFA, TIMELESS, TIMM21, TIPE1, TIPIN, TK1, TM4SF1, TMBIM1, TMC4, TMCC3, TMEM106C, TMEM184A, TMEM201, TMEM229B, TMEM238, TMEM265, TMEM35A, TMEM40, TMEM45B, TMEM59, TMEM94, TMEM97, TMPO, TMPRSS11E, TMPRSS2, TMPRSS4, TNFRSF10C, TNS3, TOE1, TOM1, TONSL, TOPBP1, TP53I3, TP53INP1, TPM2, TPX2, TRA2B, TRAIP, TRAM2, TRDMT1, TRIB3, TRIM59, TRIP13, TRNP1, TSC22D3, TSKU, TSPAN10, TSPAN31, TSPAN7, TTC21B, TTC27, TTC39A, TTC9, TTF2, TTK, TUBA1B, TUBB, TUBB4B, TXN, TYMP, TYMS, U2SURP, UBE2H, UBE2S, UBE2T, UBR7, UBTD1, UHRF1, UNG, UPK2, UPK3B, URB2, USP1, UTP20, VAT1, VILL, VLDLR, VRK1, VSIG10L, VSIR, VWA5A, WARS2, WDHD1, WDPCP, WDR62, WDR76, WDR90, WRAP53, XKR6, XRCC2, XRCC3, XTBD1, YPEL3, YPEL5, ZBTB44, ZC3HAV1L, ZFPM1, ZFYVE1, ZGRF1, ZMAT3, ZNF274, ZNF300, ZNF425, ZNF524, ZNF561, ZNF620, ZNF736, ZSCAN31, ZWILCH, ZWINT
Column: mmc3.xlsx-Differential_Expression-ENSEMBL

Genes (994): A2ML1, AASS, ABCA12, ABCG1, ABHD4, ABLIM3, ABTB1, ACACB, ACD, ACKR3, ADAMTS7, ADAP1, ADAT2, ADGRF4, ADIRF, ADISSP, ADM, ADM2, ADSS1, AFG2A, AGPAT5, AHCYL2, AK1, AKR1B1, AKR1C1, AKR1C2, AKR1C3, ALDH1L2, ALMS1, ALOX15, ALYREF, AMER1, ANAPC1, ANKRD18B, ANKRD26, ANKRD65, ANLN, ANO10, ANP32E, ANXA1, ANXA6, ARHGAP11A, ARHGAP19, ARHGEF39, ARPC4-TTLL3, ASF1B, ASNS, ASS1, ATAD2, ATAD3B, ATAD5, ATF3, ATOSB, ATP23, ATP6V0A1, ATP6V1D, ATRIP, AUNIP, AURKA, AVPI1, AXIN2, AZIN2, B3GALNT1, B3GNT6, B3GNT8, B4GALNT3, BAG2, BARD1, BBC3, BCL11A, BCL2L1, BCL2L12, BHLHE40, BIRC5, BLM, BLMH, BLNK, BLVRB, BMP2, BORA, BRCA1, BRCA2, BRD8, BRI3BP, BRIP1, BRIX1, BSPRY, BUB1B, C11orf68, C18orf54, C19orf33, C1orf116, C21orf58, C22orf23, C4orf46, CABLES2, CABYR, CACYBP, CAD, CALCOCO1, CALCRL, CALR, CAMK1, CAMKK1, CAPN14, CAPN5, CASP8AP2, CBS, CBX5, CCDC138, CCDC14, CCDC34, CCDC68, CCDC71L, CCDC8, CCDC88B, CCHCR1, CCL22, CCNB1, CCNB2, CCNDBP1, CCNE1, CCNE2, CCNF, CCNG2, CCSAP, CD24, CD274, CD320, CD36, CD55, CD63, CD83, CDC20, CDC25A, CDC45, CDC6, CDC7, CDCA2, CDCA3, CDCA4, CDCA5, CDCA7L, CDCA8, CDH6, CDK2, CDK4, CDKN1A, CDKN2B, CDKN2C, CDKN3, CDR2L, CEACAM1, CEACAM5, CEACAM6, CEACAM7, CENPA, CENPE, CENPH, CENPI, CENPK, CENPL, CENPM, CENPN, CENPO, CENPU, CENPV, CENPW, CENPX, CEP131, CEP135, CEP152, CEP162, CEP295, CEP55, CEP57L1, CEP70, CEP72, CEP78, CEP83, CEP95, CFAP69, CHAC1, CHAF1A, CHAF1B, CHEK1, CHEK2, CHMP5, CHRAC1, CHRNA5, CHST2, CHTF18, CIB1, CIP2A, CIT, CITED2, CKAP2, CKS1B, CKS2, CLASRP, CLDN4, CLIC3, CLN6, CLSPN, CMSS1, CNGA1, CNOT9, CNTLN, COL21A1, COL4A1, COQ2, COX6B2, CPAP, CPE, CRAT, CREB5, CREBRF, CRYBG2, CSE1L, CSRP2, CTNNAL1, CWH43, CX3CL1, CXCL17, CYB5D1, CYB5R1, CYP4B1, CYP4F3, CYSRT1, DARS2, DBF4, DCK, DCLRE1B, DDIT3, DDX11, DDX39A, DDX39B, DDX51, DDX54, DEK, DENND1C, DEPDC1B, DGKD, DHFR, DHRS13, DHRS7, DHRS9, DIAPH3, DIS3L, DLGAP5, DMRT3, DNA2, DNAI3, DNAJC9, DNMT1, DNMT3B, DOCK8, DOK3, DONSON, DPY19L1, DPYSL2, DPYSL3, DSC2, DSCC1, DSG3, DSN1, DTYMK, DUSP1, DUSP14, DUSP9, DUT, DYNC2I2, DYNLT3, E2F1, E2F2, E2F7, E2F8, ECM1, ECT2, EDARADD, EEF1A2, EEIG2, ELFN2, EME1, EML4, EML6, EPHA2, EPHX1, EPS8L1, ERCC6L, ESCO2, EXO1, EXOG, EXOSC2, EXOSC8, EXOSC9, EZH2, FAAP24, FADS3, FAM111A, FAM111B, FAM131C, FAM161A, FAM220A, FAM3D, FAM43A, FANCA, FANCB, FANCC, FANCD2, FANCE, FANCG, FANCI, FANCM, FBF1, FBL, FBXO2, FBXO5, FBXO9, FEN1, FER1L6, FGF11, FHOD1, FIGNL1, FIRRM, FKBP11, FKBP5, FKTN, FSAF1, FST, FSTL3, FTH1, FTL, FUCA1, FUS, FUT3, FUT6, G0S2, G6PD, GABARAPL1, GADD45A, GAS2L3, GCHFR, GCLM, GCNT1, GCNT3, GDPD1, GDPD3, GEMIN4, GEMIN5, GEN1, GINS1, GINS2, GINS3, GINS4, GIPC1, GJC1, GLB1L2, GMNN, GNPTG, GPR63, GPR78, GPSM1, GPSM2, GPX2, GPX3, GRIN3B, GRN, GSN, GTSE1, GULP1, H1-2, H2AC6, H2AX, H2AZ1, H2AZ2, H2BC21, H2BC5, HASPIN, HAT1, HAUS1, HAUS3, HAUS5, HAUS7, HAUS8, HBP1, HCAR2, HECTD2, HELLS, HEPHL1, HES2, HEY1, HEY2, HIP1, HMGB1, HMGB3, HMGN2, HMOX1, HNRNPA1, HNRNPA1L3, HNRNPA2B1, HNRNPA3, HNRNPD, HNRNPDL, HNRNPH1, HNRNPM, HNRNPR, HNRNPU, HPGD, HR, HSP90B1, HSPB8, HSPD1, HSPE1, HYLS1, IDH1, IFRD1, IFT122, IGFBP5, IGFBP6, IL11, IL1RN, ILF3, INCENP, INPP5D, IPO4, IPO5, IQCC, IQGAP3, ISG15, ISG20, ITGB3BP, ITPKC, JADE1, JUND, KANK3, KCP, KCTD11, KHK, KHSRP, KIF11, KIF14, KIF15, KIF18A, KIF20B, KIF22, KIF23, KIF24, KIF26B, KIF4A, KIFAP3, KIFC1, KLC3, KLF6, KLF9, KLHDC4, KLHL13, KLK10, KLK11, KLK6, KNL1, KNSTRN, KNTC1, KPNA2, KREMEN1, KREMEN2, KRT6B, KYNU, LACC1, LAMB3, LBR, LEMD1, LGALS3, LGMN, LIG1, LIG3, LMNB1, LMNB2, LOX, LOXL2, LRP10, LRP4, LRP8, LRR1, LRRC45, LRRC58, LRRCC1, LURAP1L, LYAR, MAD2L1, MAF, MAGOHB, MAK16, MAOA, MAP1LC3B, MAP3K14, MASTL, MBOAT2, MCM10, MCM2, MCM3, MCM4, MCM5, MCM6, MCM7, MCM8, MCMBP, MDC1, MDM2, ME1, MELK, MEST, METRNL, METTL1, MEX3B, MFGE8, MIA2, MINDY1, MIS18A, MIS18BP1, MLH1, MLKL, MLLT10, MMP1, MMS22L, MOSPD3, MPHOSPH9, MR1, MRM1, MRNIP, MRPL11, MRTO4, MSH2, MSH6, MST1R, MSTO1, MTARC1, MTBP, MTFP1, MTFR2, MTHFD1, MXD1, MXD3, MYB, MYBL1, MYD88, MYH10, MYH14, MYO19, MYO5B, MYRF, MZT1, NAA40, NAMPT, NASP, NAT10, NATD1, NCAPD2, NCAPD3, NCAPG, NCAPG2, NCAPH, NCAPH2, NCCRP1, NDC1, NEFL, NEK2, NEK8, NEMP1, NFIL3, NHS, NLE1, NMU, NOL6, NOP56, NOTCH2NLA, NOXO1, NPAS1, NPIPB5, NPL, NPNT, NQO1, NR2C2AP, NRM, NSD2, NSMCE4A, NT5E, NTRK2, NUCKS1, NUCLEOLIN, NUDT1, NUDT15, NUF2, NUP107, NUP160, NUP210, NUP93, NUPR1, ODF2, OIP5, OPTN, ORC1, ORC6, OSGIN1, OTUD6B, PABIR2, PADI1, PADI3, PAGR1, PAICS, PANX2, PAQR4, PARP1, PARPBP, PASK, PATJ, PAXIP1, PAXX, PCDH1, PCDH18, PCED1B, PCLAF, PCNA, PCNT, PDIA4, PDPN, PDPR, PEG10, PELP1, PERP, PFAS, PGD, PGF, PGPEP1, PHF19, PI4K2A, PIF1, PIGW, PIK3IP1, PIM1, PIMREG, PINK1, PIP5K1B, PKMYT1, PLAT, PLD4, PLEKHG1, PLEKHH1, PLEKHM1, PLEKHM3, PLEKHO1, PLK1, PLK4, PLPPR2, PM20D2, PMS1, PNMA1, POC1A, POLA1, POLA2, POLD1, POLD3, POLE, POLE2, POLE3, POLQ, POLR1E, POLR3G, PORCN, PPAT, PPIH, PPP1R15A, PPP2R5B, PRC1, PRDM1, PRDX5, PRIM1, PRIM2, PRKDC, PRMT7, PRR11, PRSS3, PSAP, PSIP1, PSMC3IP, PSRC1, PTGR1, PTHLH, PTMA, PTMS, PTTG1, PUS1, PUS7, PXDC1, PXMP2, RAB10, RAB11A, RABAC1, RACGAP1, RAD18, RAD51, RAD51D, RAD54B, RAET1G, RANBP1, RAP2B, RAPGEF3, RBBP7, RBL1, RBM12, RBMX, RECQL4, RETSAT, RFC2, RFC3, RFC4, RFC5, RFWD3, RHBDL1, RHOD, RIF1, RIOK3, RIT1, RMI1, RMI2, RNASEH2A, RNF11, RNF146, RNF223, RNF26, RNF39, RNLS, RPA1, RPA2, RPA3, RPAP1, RPL22L1, RPS27L, RPTN, RPUSD4, RRAD, RRAGB, RRAS, RRAS2, RRM1, RRM2, RRM2B, RSKR, RUMY1, RUMY2, RUMY4, S100A11, S100A16, S100A4, S100A6, S100A9, S100P, SAAL1, SACK1A, SACK1D, SAP30, SAPCD2, SARM1, SASS6, SAT1, SBK1, SCARA3, SCEL, SDCBP2, SEPHS1, SERINC1, SERINC3, SERPINB7, SERPINE1, SERTAD1, SERTAD4, SESN2, SETMAR, SF3A3, SFN, SFPQ, SFR1, SGCE, SGK3, SGO1, SGO2, SH2B2, SH3BGRL3, SHF, SHISA4, SHMT1, SIMC1, SIPA1, SIRT2, SIVA1, SKA1, SKA3, SKP2, SLBP, SLC12A6, SLC13A3, SLC16A4, SLC19A1, SLC25A40, SLC26A11, SLC29A1, SLC31A2, SLC43A3, SLC5A6, SLC67A1, SLC68A1, SLC6A9, SLC7A11, SLC7A2, SLFN11, SLFN13, SLPI, SLURP2, SMARCC1, SMC1A, SMC2, SMC3, SMC4, SMC6, SMIM10L2A, SMIM14, SMYD5, SNCG, SNRNP25, SNRPA, SNRPN, SNX10, SNX33, SOBP, SOCS2, SORBS1, SOWAHB, SP4, SPAG5, SPARC, SPATA33, SPC24, SPC25, SPDL1, SPRR1B, SPRR2D, SPTBN5, SQSTM1, SRRT, SRSF1, SRSF2, SRSF3, SRSF6, SRSF7, SRXN1, SSH2, SSRP1, SSX2IP, STC2, STIL, STMN1, STMN3, SUGCT, SULT1B1, SULT2B1, SUPT16H, SUV39H1, SUV39H2, SYTL5, TACC3, TALDO1, TBXAS1, TCF19, TCOF1, TCP11L2, TEAD4, TEDC1, TEDC2, TELO2, TFAM, TFAP4, TFDP1, TGFA, THSD1, TIFA, TIMELESS, TIMM21, TIPE1, TIPIN, TK1, TM4SF1, TMBIM1, TMC4, TMCC3, TMEM106C, TMEM184A, TMEM201, TMEM229B, TMEM238, TMEM265, TMEM35A, TMEM40, TMEM45B, TMEM59, TMEM94, TMEM97, TMPO, TMPRSS11E, TMPRSS2, TMPRSS4, TNFRSF10C, TNS3, TOE1, TOM1, TONSL, TOPBP1, TP53I3, TP53INP1, TPM2, TPX2, TRA2B, TRAIP, TRAM2, TRDMT1, TRIB3, TRIM59, TRIP13, TRNP1, TSC22D3, TSKU, TSPAN10, TSPAN31, TSPAN7, TTC21B, TTC27, TTC39A, TTC9, TTF2, TTK, TUBA1B, TUBB, TUBB4B, TXN, TYMP, TYMS, U2SURP, UBE2H, UBE2S, UBE2T, UBR7, UBTD1, UHRF1, UNG, UPK2, UPK3B, URB2, USP1, UTP20, VAT1, VILL, VLDLR, VRK1, VSIG10L, VSIR, VWA5A, WARS2, WDHD1, WDPCP, WDR62, WDR76, WDR90, WRAP53, XKR6, XRCC2, XRCC3, XTBD1, YPEL3, YPEL5, ZBTB44, ZC3HAV1L, ZFPM1, ZFYVE1, ZGRF1, ZMAT3, ZNF274, ZNF300, ZNF425, ZNF524, ZNF561, ZNF620, ZNF736, ZSCAN31, ZWILCH, ZWINT
Column: mmc3.xlsx-Differential_Expression-SYMBOL

Genes (474): ABHD4, ACKR3, ADAM23, ADAM8, ADCY7, ADGRE2, ADH1C, ADH7, ADM, AFAP1L2, AK7, AKAP12, AKAP14, AKR1C1, AKR1C2, AKR1C3, ALDH3A1, ALDOA, ALDOC, ALOX15B, ANGPTL4, ANKRD12, ANKRD36C, ANKRD37, ANKRD66, ANO1, APBA1, APOBEC3A, APOL1, APOL2, AREG, ARHGAP11B, ARMC3, ASB2, ATAD3B, ATP10B, ATP2A3, AURKB, AXIN2, AXL, BAMBI, BARX2, BCAT1, BCL2A1, BHLHE40, BIRC5, BLM, BMF, BRCA2, BTN3A2, C16orf89, C1QTNF1, C22orf15, C2CD4A, CA12, CA9, CADM1, CALB2, CAPS2, CAPSL, CATSPERG, CAVIN3, CBFA2T3, CCBE1, CCDC146, CCDC170, CCDC187, CCDC78, CCL20, CCNB1, CD83, CDA, CDC20, CDC45, CDCA5, CDHR3, CDIP1, CDKN1C, CEL, CENPI, CEP126, CEP55, CERKL, CFAP126, CFAP144, CFAP157, CFAP161, CFAP263, CFAP276, CFAP43, CFAP45, CFAP46, CFAP52, CFAP53, CFAP77, CFAP90, CFTR, CHD9NB, CIMAP3, CIMIP1, CIMIP2B, CITED2, CLEC2B, CLU, CLXN, COL5A3, CORO7, COXFA4L2, CPS1, CREBRF, CSPG4, CTSF, CTXN1, CXCL1, CXCL5, CXCL6, CXCL8, CYB5R2, CYB5R5, CYBRD1, CYP1A1, CYP26A1, CYP26B1, CYP27B1, CYP2F1, CYP4F11, DDIT4, DDX39A, DLGAP5, DNAAF6, DNAH1, DNAH10, DNAH11, DNAH12, DNAH7, DNAH9, DNAI1, DNAI3, DNAI7, DNAJB13, DNAJB4, DNALI1, DPYSL3, DRC2, DTHD1, DUSP9, DYDC2, DZIP3, E2F7, ECHDC3, ECT2L, EDN2, EDNRA, EFHC1, EFHC2, EGLN3, EGR3, EMP3, ENO2, EREG, ERICH3, EXD3, EXO1, EXPH5, F3, FABP5, FAM181A, FAM216B, FAM228B, FAM229B, FANCI, FAXDC2, FBXL13, FBXL20, FEZ1, FGF5, FGFR4, FHAD1, FMO5, FOSL1, FOXJ1, FOXM1, FSCN1, FST, FTL, FUS, FXYD5, FZD8, G6PD, GADD45G, GDF15, GDPD1, GINS4, GJA1, GJB2, GJB6, GLYCTK, GPNMB, GPR155, GPRASP1, GPX2, GRAMD1C, GSTA1, GSTA2, H4C15, HAS2, HAS3, HBEGF, HEPACAM2, HERC1, HILPDA, HK2, HLA-G, HMOX1, HPDL, HS3ST1, HS3ST6, HSPA12A, ICAM1, IER3, IFI44L, IGF2, IGFBP3, IGFBP5, IGFLR1, IGIP, IL1A, IL1B, IL32, IL5RA, IQGAP3, IQUB, ITGA5, IVL, KALRN, KANTR, KCNE1, KCNMB3, KCTD11, KCTD7, KIAA2012, KIF23, KIF4A, KIF6, KLF7, KLHDC8B, KLHL24, KLHL6, KRABD2, KRT75, LCA5, LDHA, LDLRAD1, LDLRAD4, LETM2, LGALS1, LIF, LOC102723475, LOC400499, LOXL2, LRAT, LRRC10B, LRRC46, LRRC51, LRRC71, LRRIQ1, LYAR, MAB21L3, MAD2L1, MAFF, MAGI1, MAL, MAP1A, MAP3K19, MAP6, MCM5, MDGA1, MKX, MMD, MMP1, MMP10, MMP9, MOB3A, MORN3, MORN5, MS4A8, MST1R, MSTO1, MT1E, MT1X, MT2A, MYBL2, MYCL, NAIP, NBPF10, NCAPH, NDRG1, NDRG4, NECAP1, NEK10, NEK5, NGEF, NOTCH4, NQO1, NXPH4, ODAD4, OMG, PAG1, PALM, PALS2, PANX2, PCDH19, PCSK9, PDK1, PFAS, PFKFB4, PFKP, PHIP, PIK3R3, PKMYT1, PLAT, PLEKHA3, PLK1, PLPPR3, PLXNA3, PNCK, PPAN-P2RY11, PPIL6, PPM1K, PPP1R3C, PPP1R3G, PRDM1, PRICKLE4, PRIM1, PRKAA2, PRKCB, PRSS27, PTGFR, PTGS1, PTHLH, PTPRH, RASIP1, RBM3, RECQL4, REPS2, RETREG1, REV3L, RILPL1, RNASE4, ROPN1L, ROR2, RPL22L1, RSPH1, RSPH10B, RSPH4A, RSPH9, S100A12, S100A3, S100A8, SACK1A, SACS, SAXO2, SBK1, SELENOP, SEMA4B, SEMA6A, SEMA6C, SERPINA3, SERPINB1, SERPINE1, SESN1, SESN3, SH3BP2, SH3TC1, SHF, SIK1, SKA3, SLAIN1, SLC10A5, SLC2A1, SLC2A6, SLC35F2, SLC4A4, SLC4A8, SLC6A8, SLC7A11, SLC7A5, SLCO4A1, SMIM35, SMTN, SNTN, SOCS2, SOX9, SPACA9, SPAG17, SPAG5, SPAG6, SPARC, SPATA6, SPATA7, SPINK5, SPRY4, SRCIN1, SRSF5, ST8SIA4, STAC, STC1, STIL, STOML3, STX2, SULT1E1, SWT1, SYBU, TACC3, TBCEL, TCAF2, TEKT1, TEKT2, TF, TFF3, TFPI2, THBS1, TICAM2, TIGAR, TMEM178B, TMEM213, TMEM231, TMEM37, TMEM52B, TNFRSF10C, TNFRSF6B, TOGARAM2, TP53INP1, TPPP3, TRAF1, TRIB3, TRIP13, TSGA10, TSPAN7, TTLL9, TUBA1C, TUBB, TUBB6, TXNIP, TXNRD1, UBXN10, UGT1A6, UHRF1, UPP1, VEGFA, VGLL3, VWA3B, VWDE, WDFY3, WDR38, WDR49, WNT2B, WNT3A, WNT7A, XDH, YPEL1, ZBED2, ZC3H6, ZFHX2, ZMAT3, ZNF395, ZNF460, ZNF474, ZNF584, ZNF610, ZNF678, ZNF844, ZNF91, ZSCAN31
Column: mmc4.xlsx-Male_Differential_Expression-ENSEMBL; mmc4.xlsx-Male_Differential_Expression-SYMBOL

Paper: PMC12882664 (part 1 of 2)
